Paper: PMC7905991
Source: Rummagene, which extracts columns of genes from supplementary tables. Genes are given as human symbols even where the study used another organism, and not in the table's order.

Column: v1.xml-Table_1-Topology
Genes (5): C11orf65 FAU FER LTA OPRM1
